Paper: PMC5749831
Source: Rummagene, which extracts columns of genes from supplementary tables. Genes are given as human symbols even where the study used another organism, and not in the table's order.

Column: pone.0190468.s003.docx-0-Gene_symbol
Caption: pathways was created, and primers designed using the D3 Assay Design service (Fluidigm, https://d3.fluidigm.com/) (**S1 Table**)  Genes and oligonucleotide primer pairs employed in microfluidic RT-qPCR.(DOCX)  Click here for additional data file
Genes (96): FOXP3, ITK, CCL5, CD86, SYK, PIK3CG, IL21R, CD69, STAT4, TBK1, IL4, CXCL13, IL10, CD84, IL21, IL6R, ICOS, IFNGR1, PTEN, JAK3, PDCD1LG2, LEF1, HNF1A, B2M, RAC1, IRF4, STAT1, GATA3, IKZF2, CD27, CCL3, TIGIT, CTLA4, CXCR4, SLAMF6, VAV1, GPR183, FOXO1, IFNG, PRDM1, CXCR3, ACTB, LAG3, IL23A, S1PR1, CD40LG, IL12RB1, SLC2A1, STAT3, RORC, PIK3CD, UBC, MAF, MTOR, CD8A, CD28, KLF2, ITCH, TNFRSF18, IL17A, ROCK2, CD3E, BCL6, ASCL2, ENTPD1, CCL4, CXCR5, TBX21, SH2D1A, CD276, TGFB1, STAT5A, IL2RG, IL2RA, RIPOR2, IL2, CXCL9, HAVCR2, GAPDH, BATF, TNFAIP8, POU2AF1, EOMES, ROCK1, GZMB, CCR6, CD4, STAT6, NFATC2, JAK2, S1PR2, PDCD1, CDC42, STAT5B, CD274, IL6
